Paper: PMC13501732
Gene lists read by software from the paper's tables and supplementary files (Rummagene). Names were converted to human gene symbols, whatever the organism studied; row order is not kept.

Column: 12885_2026_16327_MOESM1_ESM.xlsx-Table_S1-Table_S1_Association_between_DNA_repair_gene_expression_and_tumor_mutational_burden_TMB_in_TCGA-STAD; 12885_2026_16327_MOESM1_ESM.xlsx-Table_S2-Table_S2_Expression_of_DNA_repair_genes_across_tumor_mutation_burden_TMB_groups_in_TCGA-STAD
Genes (13): ATM MSH6 RAD51D BRCA2 POLQ ATR RAD51C BRCA1 PMS2 MLH1 ERCC1 MSH2 RAD51
